Paper: PMC6839402
Gene lists read by software from the paper's tables and supplementary files (Rummagene). Names were converted to human gene symbols, whatever the organism studied; row order is not kept.

Column: main.nxml--Gene
Caption: relapse, variants were detected in the plasma that were not detected in FFPE samples (**Table 1**)  Results of ctDNA panel sequencing of matched plasma samples and comparison with tumour panel sequencing for genes covered by both panels, ordered by the time elapsed between samplesTP53ALKAPCCDKN2ACTNNB1PIK3CAKRAS
Genes (7): ALK APC CDKN2A CTNNB1 KRAS PIK3CA TP53

Column: mmc2.xlsx-HORIZON-cancer_variants-gene
Caption: Multimedia component 2
Genes (21): ALK APC ARID1A BRAF CTNNB1 EGFR FBXW7 FGFR1 FGFR2 IDH1 IDH2 KIT KRAS MAP2K1 MET MLH1 NF1 NF2 NRAS PDGFRA PIK3CA

Column: mmc2.xlsx-FFPE_variants-V1_vs_V2-Gene
Caption: Multimedia component 2
Genes (28): AKT1 APC ARID1A ARID1B ASXL1 ATM ATRX BRAF CDKN2A EGFR ERBB2 FGFR1 FGFR4 H3-3A MYOD1 NF1 NRAS PDGFRA PHOX2B PIK3CA PIK3R1 PTCH1 PTEN PTPN11 SETD2 SMARCA4 TP53 WT1

Column: mmc1.xlsx-NGS_panels-Gene
Caption: Multimedia component 1
Genes (108): ACVR1 AKT1 ALK AMER1 APC ARID1A ARID1B ASXL1 ATM ATRX BARD1 BCOR BRAF CCND1 CCND2 CCNE1 CDK12 CDK4 CDK6 CDKN2A CDKN2B CFL1 CHEK2 CIC CREBBP CTNNB1 DAXX DDR2 DDX1 DDX3X DICER1 DROSHA EGFR ERBB2 ERG ETV6 EWSR1 EZH2 FBXW7 FGFR1 FGFR2 FGFR3 FGFR4 FRS2 FUBP1 FUS GLI2 H3-3A H3C2 H3C3 HRAS IDH1 IDH2 IGF1R IGF2 IL3 IL6 KIT KMT2D KRAS LMO1 MAP2K1 MAP2K2 MDM2 MDM4 MET MLH1 MSH2 MSH6 MYCL MYCN MYOD1 NCOA2 NF1 NF2 NRAS OTX2 PAX3 PAX7 PDGFRA PHOX2B PIK3CA PIK3R1 PMS2 PPM1D PTCH1 PTEN PTPN11 PTPRD RB1 RELA RET ROS1 SETD2 SMARCA2 SMARCA4 SMARCB1 SMO SS18 SUFU TENM3 TERT TP53 TSC1 TSC2 WT1 YAP1 ZHX2

Column: mmc1.xlsx-v1_ROI-Name
Caption: Multimedia component 1
Genes (77): ACVR1 AKT1 ALK AMER1 APC ARID1A ARID1B ASXL1 ATM ATRX BARD1 BCOR BRAF CDK4 CDK6 CDKN2A CDKN2B CFL1 CHEK2 CTNNB1 DDR2 DDX3X DICER1 EGFR ERBB2 ERG ETV6 EWSR1 FBXW7 FGFR1 FGFR2 FGFR3 FGFR4 FUS H3-3A H3C2 H3C3 HRAS IDH1 IL3 IL6 KIT KMT2D KRAS LMO1 MAP2K1 MAP2K2 MDM2 MYCN MYOD1 NCOA2 NF1 NRAS PAX3 PAX7 PDGFRA PHOX2B PIK3CA PIK3R1 PPM1D PTCH1 PTEN PTPN11 PTPRD RB1 RET ROS1 SETD2 SMARCA4 SMARCB1 SS18 SUFU TENM3 TP53 TSC1 WT1 ZHX2

Column: mmc1.xlsx-v2_ROI-Name
Caption: Multimedia component 1
Genes (89): ACVR1 AKT1 ALK AMER1 APC ARID1A ARID1B ASXL1 ATM ATRX BCOR BRAF CCND1 CCND2 CCNE1 CDK12 CDK4 CDK6 CDKN2A CDKN2B CHEK2 CIC CREBBP CTNNB1 DAXX DDX1 DDX3X DICER1 DROSHA EGFR ERBB2 EZH2 FBXW7 FGFR1 FGFR2 FGFR3 FGFR4 FRS2 FUBP1 GLI2 H3-3A H3C2 H3C3 HRAS IDH1 IDH2 IGF1R IGF2 KIT KRAS MAP2K1 MAP2K2 MDM2 MDM4 MET MLH1 MSH2 MSH6 MYC MYCL MYCN MYOD1 NF1 NF2 NRAS OTX2 PDGFRA PHOX2B PIK3CA PIK3R1 PMS2 PPM1D PTCH1 PTEN PTPN11 RB1 RELA SETD2 SMARCA2 SMARCA4 SMARCB1 SMO SUFU TERT TP53 TSC1 TSC2 WT1 YAP1

Column: mmc3.xlsx-Sheet1-gene
Caption: Multimedia component 3
Genes (78): ACVR1 AKT1 ALK AMER1 APC ARID1A ARID1B ASXL1 ATM ATRX BCOR BRAF CCND1 CCND2 CCNE1 CDK12 CDK4 CDK6 CDKN2A CDKN2B CHEK2 CIC CREBBP CTNNB1 DDR2 DDX1 DDX3X DICER1 DROSHA EGFR ERBB2 EWSR1 EZH2 FBXW7 FGFR1 FGFR4 H3-3A H3C2 H3C3 IDH1 KIT KMT2D KRAS MAP2K2 MDM2 MDM4 MET MYC MYCN MYOD1 NF1 NF2 NRAS PAX7 PDGFRA PHOX2B PIK3CA PIK3R1 PMS2 PPM1D PTCH1 PTEN PTPN11 PTPRD RB1 RELA SETD2 SMARCA2 SMARCA4 SMARCB1 SMO TENM3 TERT TP53 TSC1 TSC2 WT1 YAP1
